Gene lists read by software from the paper's tables and supplementary files (Rummagene). Names were converted to human gene symbols, whatever the organism studied; row order is not kept.

Genes (9): BRAF, CSF3R, CALR, EZH2, DNMT3A, ETV6, ASXL1, CBL, CEBPA
Column: 277_2023_5384_MOESM1_ESM.docx-2-Gene
Caption: performed as described by Della Porta et al. [8] by analysing the following parameters: (**1**)  (DOCX 250 kb)

Genes (10): IDH1, IDH2, NRAS, FLT3, HRAS, KRAS, NPM1, MPL, JAK2, KIT
Column: 277_2023_5384_MOESM1_ESM.docx-2-Gene_1
Caption: performed as described by Della Porta et al. [8] by analysing the following parameters: (**1**)  (DOCX 250 kb)

Genes (9): SETBP1, PTPN11, U2AF1, SF3B1, RUNX1, TET2, WT1, SRSF2, TP53
Column: 277_2023_5384_MOESM1_ESM.docx-2-Gene_2
Caption: performed as described by Della Porta et al. [8] by analysing the following parameters: (**1**)  (DOCX 250 kb)

Genes (6): TET2, SF3B1, U2AF1, KIT, ASXL1, CEBPA
Column: 277_2023_5384_MOESM1_ESM.docx-3-P_LP_Mutations
Caption: performed as described by Della Porta et al. [8] by analysing the following parameters: (**1**)  (DOCX 250 kb)

Paper: PMC10567902
